Source: Rummagene, which extracts columns of genes from supplementary tables. Genes are given as human symbols even where the study used another organism, and not in the table's order.

Genes (19): CD19 CD226 CD274 CD276 CD33 CD34 CD38 CD96 CLEC12A FLT3 IL1RAP IL3RA MSLN NECTIN2 PDCD1 PDCD1LG2 PTPRC PVR TIGIT
Column: KONI_A_2717853_SM7923.docx-1-Antigen

Paper: PMC13596916
